Source: Rummagene, which extracts columns of genes from supplementary tables. Genes are given as human symbols even where the study used another organism, and not in the table's order.

Genes (6): HLA-C HLA-A HLA-DRB1 HLA-B HLA-DQB1 HLA-DPB1
Column: 13059_2025_3925_MOESM4_ESM.docx-0-Locus; 13059_2025_3925_MOESM4_ESM.docx-1-Locus

Paper: PMC12838506
